Paper: PMC6536923
Source: Rummagene, which extracts columns of genes from supplementary tables. Genes are given as human symbols even where the study used another organism, and not in the table's order.

Column: CAM4-8-2074-s007.xlsx-Sheet1-Unnamed_0
Caption: mutation in this study is c.5470_5477del of BRCA1 was identified in eight families (Table **S5**)  Click here for additional data file
Genes (8): PTEN, RAD51D, MUTYH, BRCA2, BRCA1, BRIP1, PALB2, MSH2

Column: CAM4-8-2074-s003.xlsx-Sheet1-Table_S1_Cancer_Susceptibility_Genes; CAM4-8-2074-s004.xlsx-Sheet1-Unnamed_0
Caption: In this study, 22 cancer susceptibility genes (Table **S1**)  Click here for additional data file
Genes (22): BRCA1, STK11, EPCAM, ATM, CDH1, BRIP1, RAD50, RAD51D, MLH1, PTEN, MRE11, PMS2, PALB2, CHEK2, BARD1, NBN, BRCA2, RAD51C, MSH6, MSH2, TP53, MUTYH
